Paper: PMC12639027
Gene lists read by software from the paper's tables and supplementary files (Rummagene). Names were converted to human gene symbols, whatever the organism studied; row order is not kept.

Column: 41408_2025_1417_MOESM2_ESM.docx-0-Protein
Genes (28): ABHD14B, APOA2, APOB, B2M, C3, CD274, CD48, CD79B, CNTN5, DNPEP, EPO, FBP1, FCRL5, ICAM3, IL5, IL5RA, LY9, MEP1A, MN1, SDC1, SLAMF1, SLAMF6, SLAMF7, ST6GAL1, TNFRSF13B, TNFRSF17, TXNDC5, VCPKMT
